Paper: PMC11861285
Gene lists read by software from the paper's tables and supplementary files (Rummagene). Names were converted to human gene symbols, whatever the organism studied; row order is not kept.

Column: 42003_2025_7715_MOESM5_ESM.xlsx-SupplementaryData2-Unnamed_7
Genes (178): ACOT12 ADAMTS19 AGTPBP1 AK6 ANKRA2 ANKRD34B ARL15 ATP13A4 ATP5ME AVPR1A CAAP1 CBLN1 CCDC112 CCDC171 CDC14B CELF2 CEP78 CETN3 CHD1 CHST15 CKS2 CNTLN COMMD10 CREB3 CRIPTO CSNK1G3 CX3CL1 DCAF10 DCP2 DCTN3 DHFR DIMT1 DMGDH DMXL1 DNAI1 EDIL3 EGFLAM ELL2 EMB ENDOG ERCC6L2 ERCC8 F2R F2RL1 FAM151B FBXO4 FCHO2 FER FGF10 FRMPD1 FXN GAD2 GCNT1 GDA GFM2 GKAP1 GNE GPR146 GRAMD2B GRIN3A HAUS1 HDHD2 HEXB HOMER1 IDUA IER3IP1 INIP ISCA1 ISOC1 ITGA1 JMY KGD4 KIAA0825 KIAA1328 LIX1 LYRM7 MARCHF3 MED18 MELK MRPL17 MRPL50 MRPS30 MSH3 MTAP MTX3 MYRFL NDUFS4 NEK3 NMRK1 NPFFR2 NPR3 NSA2 NUDT2 OSMR PCGF3 PCSK1 PELO PFKFB3 PIGG PIK3C2G PIP5K1B PJA2 PLAA PLPP1 POLK POLR3G PPIC PPWD1 PRLR PTAR1 PTBP3 PTCH1 PUS7 RAD17 RBP4 REC114 RFK RGMB RGP1 RHOBTB3 RICTOR RIGI RILPL2 RMI1 RNF170 RNF38 RPL37 RPP25L RPS23 RPS6 S100A11 SCAMP1 SECISBP2 SEMA4D SETD9 SGTB SH3BGR SLC25A27 SLC30A5 SLC49A3 SLC71A2 SLF1 SMIM15 SNAP91 SNAPC3 SNCAIP SNX24 SREK1IP1 SRFBP1 ST8SIA5 STARD4 SUSD1 SVEP1 SYK TBC1D2 TDRD7 TMEM161B TMEM171 TMEM175 TOP1MT TOPAZ1 TOPORS TPGS2 TRAPPC13 TRIM14 TRIM23 TRIM36 TRMT10B TSTD2 TTC33 UTP15 VLDLR WDR70 ZBTB35 ZCCHC9 ZDHHC21 ZFAND5 ZNF516

Column: 42003_2025_7715_MOESM5_ESM.xlsx-SupplementaryData3-Unnamed_7
Genes (95): ABI3BP ADCY2 AHNAK2 AKR1D1 ARHGAP28 ATCAY ATP6V1B1 BMP5 CA8 CACNG5 CDH11 CDH4 CHODL COA8 COL11A1 COL14A1 COL3A1 COL5A2 COL6A1 CRISPLD1 CTSK DAAM2 DACT1 DCN EBF3 EDNRA ELFN2 ENOX1 EPB41L3 EPHA3 EYA1 FAP FBLN2 FHL5 FKBP10 FLRT2 FLT4 FREM2 GAS2 GRID1 GUCY1A2 IGFBP4 ITGA8 LAMA2 LAYN LGR5 LRRC55 LUM MEOX2 MMP16 MMP2 MXRA5 NBEA NEFL OGN OLAH OLFM1 OSGIN2 PGBD5 POSTN PREX2 PRSS23 PTK2B RHAG RYR2 SEMA3E SEPTIN10 SEPTIN3 SERPINF1 SIX2 SLC16A7 SLC6A14 SLIT2 SNAI2 SOWAHC SPARC SPON2 SYNGR3 SYT4 TAGLN3 TENM4 TGFB2 TGFBI THBS2 TIAM2 TIPE3 TMC3 TNMD TSHZ2 UBE2J2 VEGFC VWA5B1 VWF WFDC1 ZCCHC24
